Paper: PMC7201153
Source: Rummagene, which extracts columns of genes from supplementary tables. Genes are given as human symbols even where the study used another organism, and not in the table's order.

Column: WJG-26-1926.nxml--Gene
Caption: acid evolution conservation caused by the mutations are shown in Table 5 and Table **6**  Prediction of amino acid evolutionary conservation due to mutations in MSH6 and other genesPredictionMUTYHMLH1PMS2MSH6MLH3AXIN2APCMSH2PMS1PTEN
Genes (10): AXIN2 MSH6 PTEN MLH1 APC MSH2 PMS2 MUTYH MLH3 PMS1
